Source: Rummagene, which extracts columns of genes from supplementary tables. Genes are given as human symbols even where the study used another organism, and not in the table's order.

Genes (10): ADM, ANO1, COX7A1, IGFBP6, KCNA5, MDM2, OXCT1, PAM, PPP2CB, SLC3A2
Column: Table_5.xlsx-Sheet1-gene_name
Caption: and demonstrate the interactions between drugs, genes, and immune cells ( Figure 8 ; **Supplementary Table 5**)  Click here for additional data file

Paper: PMC9537477
